Source: Rummagene, which extracts columns of genes from supplementary tables. Genes are given as human symbols even where the study used another organism, and not in the table's order.

Genes (1184): ZFC3H1 FABP4 UBE2Q2 LUC7L3 VAMP5 CALHM6 SRSF3 DDX60 CD163 ALOX5AP PABPC1 USP8 NRIP1 CXCR4 TMEM18 DTNA BLTP1 S100A6 RNF213 RNF144B MAML2 TMA7 SNX6 KMT2C SLC31A2 SELPLG FMNL2 RPS4Y1 SLAMF8 CTNNB1 QSER1 MX1 BRCA2 NUPR1 PILRA H2AZ2 TSPAN15 CREBL2 STX11 GDI2 ATP5MC3 FNBP1 GCH1 LPCAT2 C1QC SPEN HNRNPA2B1 ZBTB7A GRB2 STMP1 TRIM69 TMOD3 TSPAN3 SPARC DNAJC7 PEA15 MZT2B COX20 RNASE6 PLAC8 NEXN MGAT3 IGF1 TTC39C TXNIP BOD1L1 ADGRE2 YWHAH USP3 ZNF267 MCEMP1 MTDH IFIT1 PSME2 APPL1 SDCCAG8 BBLN LACTB VSIG4 DSE TMEM176B PER3 LACC1 TOR1B MYOF ZNF503 SLC75A1 HEBP2 ANP32E SLC43A2 PRMT2 CDV3 CSF2RB VCAN CEBPD TRIM25 MPP1 NONO RPS4X FGR POLR2A GNAQ CLEC12A PANK2 NDUFB5 STX10 BBX PTPRE MRPL17 EIF3E PLP2 PARP9 APOC2 ACOT7 RUNX1 SAT1 TNNI2 ZNFX1 SEPTIN7 TNFAIP6 SQOR JADE2 HNRNPA1 TAF1D TTC7A JUNB CD274 GPCPD1 ZEB2 NHLRC3 EZR NFKBIA RGS2 PRRC2C CLINT1 MT1G IGBP1 IL10RA FGL2 IFI27 TMEM123 PRDX1 SERPING1 SLC25A24 ICAM1 CD48 ALG9 FBXO6 DDX3X CALHM2 C9orf72 PLEK MYL6 HMOX1 ST3GAL5 DIAPH1 SRI CHD4 THBD KMO IFRD1 INHBA C5AR1 AHNAK CHMP5 RASSF4 MYADM SNX10 STAT3 PRCP HLA-F STARD4 ATP5F1C QKI FOS HMGB1 H2AC20 IRF7 LGALS3BP FPR1 VPS4B UTRN MLKL SLCO2B1 TNIK OAS2 AP5B1 HERPUD2 S100A9 CLEC4E PLEC APC RELB MIS18BP1 PRPF40A TNFSF10 HBEGF DYNLT1 MAX HNRNPUL1 BRD7 SIPA1L2 SLAMF7 GSN CD99 KTN1 DDX60L TRIM14 PML DAPP1 CEP170 ATOX1 SMIM15 LIMS1 SIDT2 FPR3 TAPBP SEPTIN4 CD109 SCIMP CD14 EVL GLIPR1 PLXDC2 DMXL2 SAMD4A RASGRP2 RBP4 PSMB9 GLDN FNBP4 CCL20 MRC1 MYL12A CCL4L2 SON EFR3A CPE CCL23 GK DTX3L NCOA4 AKR1B10 HSP90AA1 HLA-B CD37 TSC22D3 MAFB NCOR1 SCARB2 FYB1 LDHB HP1BP3 SSB MT-ATP6 NABP1 PLAAT3 ITPR2 HADHA YWHAZ CCL3 HNRNPR CYLD LY6E RBCK1 MT-ND4L TRIO CXCL10 TCF7L2 MBP SAMD9L CALM3 SLC19A3 HEXB TNFRSF1B BAZ2B CXCL2 CYCS BIN2 ORMDL1 EIF2AK2 NAMPT STX6 SP100 PDCD2 GMPR PELI1 STIMATE MGST1 UBE2L6 FFAR4 MT1H DAD1 CGAS SDCBP IL4I1 MSL3 FAM204A DAPK1 APOL1 TAGLN2 TNFRSF1A CCL18 COLEC12 TMEM176A OSBPL11 NFKB1 DEFB1 LILRB2 IRF9 PTGES3 EIF3G SIGLEC14 ZNF148 SPPL2A ZFP36L1 SNW1 JAK1 RBBP6 RB1 NAA50 SFT2D2 CNP PAK2 CIITA ZFHX3 TDRD7 EPSTI1 UBXN1 DDX17 EREG CXCL8 SRSF4 CD164 KYNU NR1D2 RABAC1 SMCO4 ATP6V0E1 IGFLR1 FOLR3 NAP1L1 FYTTD1 ARL4A CD55 PTPN12 CD47 C8B EIF1 SLC8A1 CD44 CBR1 SEC22B DUSP11 USP15 ELL2 LHFPL2 SOD2 HMGN2 HNRNPC WASHC4 UGCG CTSZ ACTN4 GBP2 RBMS1 JAK2 NCK1 LAP3 FOXP1 TRIM34 NADK SAV1 TRIP12 N4BP1 FNIP2 UBE2F ANP32B SUSD1 TFEC BIRC5 ZMIZ1 HLA-C GPX3 MT1X NT5C3A PCOLCE2 CAPN2 ITGB2 DHX58 IL1A DYNLL1 ABRACL NFE2L2 NSA2 TPM3 MS4A4A RBM43 SOD1 IER5 SUPT16H RSPO3 TMT1A NPC2 PSD3 DCTN3 MAP3K2 PTP4A2 GRAMD1A C3AR1 B2M TOP2B TBL1XR1 MRAS TIFA RNF19B ISG15 RB1CC1 LRRFIP2 PPIC HERC6 VGLL3 MAP3K1 ACSL1 PTPRJ LILRA5 FMR1 EIF3A ZBP1 HLA-DQB2 TLK2 EVI2A IFNGR2 APOL6 LMNA RXRA ADPRS PDE4B LPL RTN4 PHACTR4 MYO1G WASF2 APBB1IP CHD1 PPP2R2A IFIT5 PARP14 LNPEP TLR4 AXL SQSTM1 LILRB4 KRAS CMPK2 ABCA1 ASPH ZC3HAV1 SRGN JMJD1C STAT2 AKR1B1 SLC31A1 GPBP1 RABGAP1L PSTPIP2 TPR APOL2 SKIL LGALS9 MTHFD2 CTSB GPR65 PPP1R12A MT1A TRANK1 TNFAIP3 RPS21 KMT2E CD69 CDKN1A ERC2 GPA33 NFKBIZ ZRANB2 PRIM1 BIRC3 AZU1 MT-ND3 MX2 CASP8 LDHA CTBP2 EIF3F RND3 NUP214 CEP350 PPP1CC PTPN2 ANKRD11 ATP2B1 EIF3D PMP22 CCDC59 C1QA DHX36 CTBS DNAJA2 PYCARD MT1E PCBP2 RRBP1 SYNGR1 IQSEC1 SORL1 HLA-DMA CUL1 SLFN5 PCM1 PPIF DRAP1 TRIM22 RPL36AL ARRDC3 MT1F WSB1 ELF1 MPLKIP CSF1 RICTOR FN1 STX17 ITSN1 MYO1F USP25 MT-ND5 RTCB RBM3 CD83 BCL2A1 RARRES1 FABP5 MT1M AP1S2 LSM14A OSBPL1A BTG1 GBP1 PLTP CTSH SREK1IP1 CD86 TASL TIMP1 REX1BD AHR BMP2K SDC4 HLA-DRB5 C1QB SH3BP5 ACP2 CCNI ITGB8 SHISA5 RHOB ALCAM EP300 PHACTR2 SPTAN1 SNX3 OGFR S100A8 CXXC5 FPR2 PHF3 RBM39 MAZ OAZ2 RBM4 EIF3L BST2 SETD2 UBE2D1 NFE2L3 SLTM GUSB H1-2 BLVRB SYF2 RARA RASGEF1B DCP2 MGAT4A GRN NPL PLEKHO2 SLC11A1 GNS OTUD1 CLEC7A HLA-DRA NT5C2 ATP6V1F OTULINL NOTCH2 PTGER3 PRPF38B GM2A MS4A6A THEMIS2 ITPRIPL2 KDELR1 OS9 IGFBP7 HESX1 P2RY13 BID POLR1D VMP1 FKBP5 HOXB6 SCAF11 ANKFY1 SLC25A28 SRRM2 P2RX7 IL1RN IQGAP1 BTF3 IFNAR1 ARHGAP30 KMT2A ZYX COXFA4L3 LFNG ETNK1 CYBB LCP2 B4GALT5 ENG NUCB2 KRT10 SLC2A6 ZFP36L2 HERC5 ASGR1 NCAPD2 MTIF3 PSMA4 SRSF7 SASH1 SAMHD1 RPS20 CTSC SOCS1 HLA-DQB1 SNRPF FAM3B TRIM38 HNRNPU VMO1 CLIC4 C1orf122 MEF2A SP110 ZBED11 XRN1 ITIH5 PRP4K APLP2 CHST11 FBP1 CXCL3 APOBEC3G JAML ARHGEF28 RPS27L SRP54 MZT2A DUSP1 IFIH1 CHCHD7 PCGF5 SPATA13 ANG BLZF1 MARCKS HAVCR2 CYB5A TPM4 ADGRE1 ZNF331 SGK1 SLFN11 PLAAT4 TRIM5 CUL3 BMPR2 KPNB1 BAZ1A CFD ATP6V1B2 IER3 RAB8A IFITM3 NOL7 RGS21 CCDC6 HLA-DPA1 SECTM1 BCAT1 CTSS KDM5A H2AZ1 CCR1 IFIT3 STAT1 MED13L CCRL2 PARP10 PRSS21 FAM89A BTG2 OAS3 N4BP2L2 IFIT2 RAB11FIP1 CAMLG HMGN3 FCGR1A MLPH GNB4 TPT1 MCL1 CST3 STK17B HLA-DMB BCL3 IL27 HIF1A AQP9 PAFAH1B1 ID2 WARS1 CASP4 LYZ NSRP1 ID3 RGS10 IL6ST SIGLEC1 G3BP1 EEA1 HLA-E MT-CO2 PPM1K CNIH1 H1-4 HLA-DPB1 PLIN2 ACSL4 HMGN1 DSC2 HIPK3 U2SURP PROCR CCL4 SLC2A3 KCTD12 ZFP36 DUSP6 BACC1 RTP4 CMC2 FCGR3A STAP1 BLVRA TROAP RSAD2 MKI67 EEF1D CXCL5 PRKAR1A IFITM2 FGD2 IGFBP2 RUFY3 NUDT3 SAMSN1 TSPAN4 TAGAP EPB41L3 TYMP MYD88 PSMB8 ZMYND8 ANKHD1 ZC3H13 MEGF9 IL1B THRAP3 OAS1 DOCK4 CD36 CSNK2A2 APOC1 RHOQ CARD16 VIM AIMP1 SP140L IFI6 FTH1 RIGI EHD4 C12orf57 GBP4 EMP3 GBP3 TLN1 ACAP2 CYTIP OPN3 MT-CYB DOCK10 KLF13 ABCG1 LMO2 XRN2 MCTP1 RIN2 CTSL CD40 APOL3 TNFSF13B STOM IFI16 RBIS FOLR1 THBS1 SMAP2 IL7R STMN1 SH3GLB1 PATL1 HCK BPTF MIA3 CYBA SPOP KLF6 TMEM126B RASA1 NMI CDK12 NME2 ZFAND5 BCL6 NMB ERP29 C3 IRF8 RAB8B PI4K2B TRIM21 HMGB3 SSR2 TMEM50A TMBIM6 WTAP PTMA ANKRD12 SMARCA5 YME1L1 ITGAV SUMO2 DICER1 NR1H3 CLIC1 RPL31 EHD1 MS4A14 SPATS2L C1orf54 SHFL CCNG1 H2AJ SERPINB1 MGST3 LY86 PDE4DIP APOE CSTA TANK EIF4B SERBP1 TGM2 ADAR LILRB1 CPVL MDM2 BAG1 ITGA4 PLEKHO1 GGH TRIM56 ERAP2 LPIN2 GRINA ISG20 GBP5 RSL24D1 PIM3 C2 NCOA7 ITM2B S100A10 ATF4 PSAP EIF3H ADA2 H1-10 PUM1 ACKR4 MSR1 GAPDH IFI35 NCOR2 TLR2 PTEN GTF2B EID1 IFI44L OGA NAA38 UNC93B1 TRIM44 RSBN1L RGS18 TNRC6B PLAUR ATP5MC2 BACH1 DMXL1 REEP5 SMS ACIN1 FXYD5 CCDC85B RETN LGALS1 CD2AP NXPE3 FMNL1 CD59 AIM2 TMEM59 MRPL33 MAP3K8 TXNDC12 DDX21 PLSCR1 AOAH HNRNPM NCF1 BEX4 ACO1 LYSMD2 HLA-A GIMAP4 AKR1C3 LY96 ARGLU1 IRF1 NASP CREBRF IGSF6 UBE2D3 ITPR1 CENPF TNIP3 MRPL36 UBC HYCC1 XAF1 PNN MNDA PCNP OASL NAGK TAP2 SLC27A3 PAPOLA CSNK1A1 TBC1D2B IFI44 PTRHD1 CYB5R4 PCF11 TSC22D1 MACROH2A1 PCLAF RPS7 STAC3 RNF168 YTHDF2 TNIP1 LGMN RAC1 PECAM1 PTTG1IP IFNGR1 LIPA PTPRC H1-0 UBE2R2 H3-3B PTAFR FCHO2 CD72 RUBCN NAPA SLC39A8 AKAP7 EIF2S3 HK2 H1-3 SEMA4D OPTN TKT AGRP HELZ2 PARP12 GADD45B IRF2 SP140 MS4A7 FCGR2A TNFAIP2 FRMD4A A2M SGMS2 BROX RAP2B EIF2AK1 FXR1 NDUFS5 HACD4 CDC73 MTF1 SET DBI MT-ND4 ECSCR TCF4 NUB1 NUCKS1 HLA-DRB1 ARHGAP25 PIK3AP1 MICU1 SKI IK TCEA1 HNRNPA3 KLHL5 C6orf62 USP18 YBX3 BEX3 LEPROTL1 LRRFIP1 RSRP1 PNISR TLR8 HSD17B11 PNRC1 CRIP1 PHF11 SAMD9 HP KLF10 MCUB NUFIP2 DEK ZCCHC2 DRAM1 SERINC5 ADAP2 RAB13 KCNMA1 NR3C1 PNPT1 CAST LYN DOCK8 HLA-DQA1 APOL4 SLC1A3 UBE2S RGS1 RTF1 RBM26 RNF19A CD84 HDGF CASP1 TGFB1 CD82 TREM1 CFLAR KIAA0040 PTMS TRPM2 UQCRH MMP14 SPTLC2 PTTG1 HNRNPF DPYSL2 TBC1D9 BCLAF1 TAP1 VPS29 PPA1 HNRNPH1 NINJ1 WAC TNS3 NIPBL CD81 RTRAF B4GALT1 IL18 SKA2 ZNF207 SOCS3 SETX SEC11A LYAR DNAJA1 MT-ND6 TUBA1A RNF7 NFKBIE LIMK2 DYNC1H1 BSG CEBPB STK4 HSP90B1 GCA NSD1 RCSD1 IL3RA ATF5 TMEM170B RAPGEF2 CXCL9 H4C3 NOP53 SMCHD1 METRNL GPR180 CPM NBN MT2A NIBAN1 ANXA1 MBNL1 STAG2 KHDRBS1 TSPO ITGAE REV3L TENT5A EVA1B ANPEP AKAP13 BST1 EVI2B USP16 PDCD7
Column: LSA-2022-01458_TableS3.xls-Table_S3_DEGs_of_AM_supercluste-Unnamed_0

Genes (1176): DDX3X CD48 FGD2 MT-ND3 OGA PLEKHO2 EIF3H BPTF C9orf72 ABRACL DAD1 MT-ND4L GBP5 RARRES1 SMIM15 ZC3HAV1 CCDC59 STX17 MAZ AKR1B1 SP100 ARGLU1 STK17B EIF3L NEXN GBP1 HNRNPF UBE2D3 CTBP2 XAF1 PPP1CC ACAP2 BIRC3 COX20 EIF3D PTAFR MKI67 JADE2 CHST11 RNF144B TPR TLN1 RASA1 PRCP DOCK8 H1-4 IL1A ACSL1 PLAAT3 APOL1 EIF2AK1 H4C3 RNF213 DAPK1 BLVRA LILRA5 IFI27 MT-ATP6 PDCD7 RAC1 LUC7L3 ZFP36L1 STIMATE LHFPL2 RTP4 SOD1 FCGR2A TRIO COXFA4L3 TRIM25 BBLN TGM2 BSG CXCL3 ATP6V1F NUCKS1 IFI44 VSIG4 PLEC C12orf57 FMNL1 SLC39A8 ZBP1 LY86 ADA2 MRAS IGFBP7 C3 LRRFIP1 MYO1F HLA-DPB1 HERPUD2 RAB8A MEF2A SLFN5 HNRNPA2B1 APPL1 NSRP1 HLA-DQA1 ZFP36 RPS7 BMPR2 NRIP1 WAC PER3 IGSF6 LPL IFI44L RBM39 GADD45B CRIP1 UBXN1 GK SEC22B CCL4 P2RY13 SEPTIN7 GRINA ALCAM HCK PARP12 ICAM1 HEXB FAM89A SLTM RPS4X TNIK HMOX1 USP18 RSRP1 CBR1 IFI35 TSPAN15 VIM ACOT7 CFD HDGF APOL2 HNRNPU FFAR4 RAB13 GPBP1 ECSCR CASP8 PRP4K SPPL2A CYBB MAP3K8 NCF1 GRN GNS PTPRC NCOA4 IFI6 IRF8 TMEM59 APOC1 MARCKS ANPEP IFIT1 ADAR EIF3G DTX3L BLZF1 DTNA ITPRIPL2 DBI LSM14A SIPA1L2 DRAP1 CXCL2 ST3GAL5 MSL3 SRRM2 LMO2 PNISR ABCG1 CEP350 USP25 KLF10 ZNF148 BCLAF1 PRRC2C BID AIMP1 OGFR ID2 STAT1 PTGER3 SHFL KIAA0040 C1QC ANKRD12 PSMA4 VCAN IFIH1 SCIMP CHD4 BEX4 SRI HELZ2 ARL4A ANXA1 RTF1 SNRPF PNPT1 CTSH HK2 GBP4 MCUB STMN1 WASHC4 CCL23 OTUD1 FRMD4A RPS4Y1 CCL3 BOD1L1 SLAMF8 NDUFB5 ZYX SLC25A24 ANKRD11 ANP32E PRMT2 TRANK1 IQGAP1 LRRFIP2 DAPP1 STX6 KMT2A ADGRE1 FPR3 GPCPD1 ITPR2 DNAJA2 PCLAF C1orf122 TNIP3 KLF13 CXCL8 LGALS9 GTF2B CD72 PRPF38B ZRANB2 ZCCHC2 CALHM2 OAS1 HLA-C IFITM2 TTC7A AZU1 RBMS1 IL1B PTPN2 XRN2 CDV3 RUBCN PPP2R2A BLTP1 STMP1 NUP214 FNBP4 APOL3 MS4A6A MT1M MZT2B ALOX5AP SEPTIN4 FOXP1 APOE TNFSF10 RNF168 NFKBIA MT-CO2 LACC1 IRF7 DNAJC7 SKI KMT2C NFE2L3 KPNB1 ITGA4 LPIN2 NOTCH2 MAX PSMB8 NFE2L2 CLEC7A TAGLN2 ZBTB7A MNDA EIF2AK2 TFEC ORMDL1 CREBRF HEBP2 SLCO2B1 RBM3 FCHO2 SFT2D2 IRF1 FXR1 RB1CC1 ZFAND5 CHMP5 GSN HSP90B1 TIMP1 FMNL2 TREM1 AIM2 SNW1 TCF7L2 BCL2A1 CD86 UNC93B1 SET TMEM176A CST3 MT1A PARP10 RBIS SLFN11 TRIM22 ZFHX3 LGMN SLC2A6 ATP6V0E1 SPTLC2 LIPA SECTM1 ASPH CLEC12A CTSZ OS9 NONO RNF19A FABP4 CSNK2A2 ARRDC3 CMPK2 EMP3 APOL6 PMP22 IFITM3 SAV1 CYCS NUCB2 NT5C3A HIF1A IL27 PUM1 FPR1 TGFB1 S100A8 TENT5A LIMK2 H2AZ1 NFKBIE NPC2 NCOR2 TMEM123 STAG2 RARA ZMIZ1 SDC4 MYOF ZNF207 PABPC1 IER3 IFIT5 CCL20 USP15 AKAP13 DOCK4 IFIT3 VMP1 GPR180 HNRNPA3 ASGR1 SMAP2 NBN A2M TXNDC12 HBEGF TNFRSF1B ERP29 JAML RASGEF1B SCARB2 CTSS MPP1 POLR2A WSB1 STAC3 ITGAE CFLAR EIF1 SERBP1 SLC27A3 MYADM HP SNX3 REEP5 ARHGAP30 KRAS RGS18 GRAMD1A SHISA5 CGAS MAML2 DOCK10 GGH TRIM21 HNRNPUL1 RPL36AL CCL4L2 TNIP1 ID3 LY6E MAP3K1 CYBA PPIF CSF1 BLVRB IL6ST CYTIP SERPING1 MGAT4A CUL1 PCBP2 BST1 EEA1 LFNG BIN2 ELF1 TNFAIP2 TMEM126B BEX3 STAT3 SQOR CCDC85B AXL PARP14 CD59 BST2 RHOQ JUNB IFI16 AP5B1 TAPBP TRIM56 CTSC TYMP NIPBL CAMLG USP16 BRCA2 NCOA7 HIPK3 ZC3H13 PLEK RTN4 B4GALT5 SETX EIF3A APOC2 METRNL CD83 NR3C1 EVL SRSF3 TDRD7 SERPINB1 CEBPB DCP2 PARP9 NUPR1 NMB SYNGR1 OTULINL CYLD SREK1IP1 TNRC6B SAMD9 KTN1 DICER1 SAMSN1 TLR4 ITGB2 NASP SMS IFNGR1 HMGB3 EEF1D SMCO4 FKBP5 C1QB PPA1 TRIM5 MT-ND5 S100A9 FN1 STX11 THEMIS2 OAS3 CPE BAZ1A SLC31A1 SLC31A2 TRIM14 RSAD2 HNRNPM CD2AP GLIPR1 LGALS1 LPCAT2 RNF7 SAMD9L KMO JAK2 PLAC8 RPS21 GPA33 CASP1 DRAM1 SLC75A1 MT1X CD81 FYTTD1 LDHB MZT2A H1-10 ATOX1 ZFC3H1 MIS18BP1 CXCL10 RIGI TLR8 ISG20 LILRB4 FOLR3 OPN3 ELL2 ERAP2 SPOP SPARC SLAMF7 MGST3 PDE4B MCEMP1 WARS1 SDCCAG8 VPS29 HMGN1 IGBP1 SASH1 EIF3E ANG FYB1 MT-ND4 HLA-E BBX AP1S2 P2RX7 TMEM18 CD109 PAFAH1B1 VGLL3 BCL6 HMGN2 FNBP1 VAMP5 TANK PI4K2B N4BP1 AGRP THBS1 RBM43 BMP2K TASL RABGAP1L SEMA4D AOAH HACD4 OSBPL1A GMPR DSC2 PCOLCE2 DYNC1H1 TXNIP ACSL4 ACTN4 THRAP3 RGS10 TCEA1 RSBN1L GCH1 AQP9 MCL1 GDI2 NAP1L1 MT1H RTCB NAA38 CTSL MT1F HLA-DMB SOCS3 NSD1 WASF2 SELPLG TMOD3 CTSB CEP170 DPYSL2 ZEB2 RASGRP2 ALG9 NINJ1 TNS3 RXRA ARHGAP25 CYB5A HERC6 GBP2 DIAPH1 CAST TSPAN4 SGMS2 NCK1 PRIM1 CHCHD7 GNAQ GAPDH SNX6 RTRAF CD37 CDC73 ZBED11 YTHDF2 STAP1 APOBEC3G HAVCR2 PTMS WTAP B2M C5AR1 PTEN SOD2 RBBP6 NMI TNNI2 TNFAIP6 PANK2 NME2 HNRNPR LYSMD2 REX1BD CDKN1A KDM5A MX2 RIN2 IL4I1 CENPF H1-2 B4GALT1 FGR STX10 CD99 TNFAIP3 EIF3F CAPN2 RETN TPM4 RSL24D1 NUFIP2 PCM1 UTRN ZFP36L2 RNASE6 PATL1 ADAP2 MGST1 IFNGR2 SRSF4 IRF2 PCF11 ITGB8 EFR3A LYN EVA1B PDCD2 PDE4DIP CDK12 CCR1 PML IRF9 APLP2 TBL1XR1 UBE2S IGF1 PYCARD NOP53 MGAT3 PLIN2 TRIM69 FBP1 TMEM170B MBNL1 ETNK1 KCNMA1 DYNLL1 CD84 PHACTR2 SIGLEC14 ITGAV RGS2 HLA-DRA MS4A4A TAP1 VPS4B LY96 SLC11A1 S100A6 RB1 GNB4 NIBAN1 RUNX1 CTBS SAT1 DNAJA1 KDELR1 RABAC1 PTTG1IP MTIF3 MRPL17 VMO1 POLR1D IL1RN SQSTM1 KRT10 CPM HESX1 SRP54 EPB41L3 JMJD1C ATP5F1C FNIP2 SLC25A28 SUSD1 ACIN1 LMNA PAPOLA CCNG1 NABP1 PLSCR1 C8B PNRC1 TOP2B KCTD12 NPL C1QA PLAAT4 RPL31 CXCR4 SRSF7 C1orf54 PCNP SON PSMB9 ITPR1 SORL1 CALM3 IK MYD88 UQCRH EIF4B BROX PRKAR1A ITSN1 LCP2 RAP2B NXPE3 MT1G ZNF267 TAGAP IER5 DSE ADPRS PECAM1 TSC22D1 SYF2 PLEKHO1 HLA-B HERC5 CNP CMC2 PTPRJ PTPRE CLIC4 CCRL2 MTHFD2 CSTA BCL3 ATP6V1B2 MACROH2A1 RGS1 HSP90AA1 REV3L RPS20 TAP2 GUSB BIRC5 PSAP XRN1 MRPL33 EHD4 H1-0 CD55 MRC1 CD36 CD44 SSB PTP4A2 CXXC5 CASP4 NT5C2 PHF11 TBC1D9 AHNAK PCGF5 CD14 IL3RA SLC1A3 MICU1 ANKHD1 TAF1D ZNF331 NCAPD2 PTPN12 H2AJ TSPAN3 RAB11FIP1 LIMS1 HLA-DRB1 PHF3 ATP2B1 PILRA RUFY3 HLA-DQB1 CSF2RB ITM2B PROCR RAPGEF2 SLC19A3 RICTOR LDHA LAP3 H2AC20 NDUFS5 OAZ2 DYNLT1 OASL RCSD1 ENG PRPF40A MRPL36 BCAT1 TPM3 DDX17 IFIT2 LNPEP USP8 EVI2A MT-ND6 PLAUR SMCHD1 DDX21 PAK2 PEA15 GPR65 CD82 USP3 CHD1 LILRB1 UBE2F INHBA NR1H3 H3-3B STAT2 APC HNRNPH1 HLA-DRB5 STOM HLA-F TNFSF13B UBE2D1 IGFLR1 HYCC1 HLA-DQB2 PIK3AP1 IL18 QSER1 BTF3 SIGLEC1 TMA7 EZR PNN CEBPD AKR1C3 DMXL1 SAMD4A YBX3 ZMYND8 DEFB1 C2 LGALS3BP NR1D2 TSPO RBM26 PRDX1 MBP CXCL9 GRB2 HLA-A UBE2Q2 U2SURP FMR1 YWHAZ CLEC4E BACH1 SLC2A3 MAP3K2 LYAR C6orf62 RAB8B MS4A14 ZNF503 RBCK1 SDCBP RND3 TRIM44 UGCG NUB1 MED13L MT-CYB TRIM34 PTGES3 ANKFY1 CALHM6 HADHA QKI TUBA1A SSR2 CD47 MTF1 HLA-DMA CCDC6 PHACTR4 IQSEC1 IGFBP2 TTC39C RBP4 GCA CCL18 N4BP2L2 C3AR1 SLC8A1 FOLR1 SH3BP5 CXCL5 FGL2 HMGB1 G3BP1 IL10RA HMGN3 PPM1K FCGR3A DHX36 TNFRSF1A ATF5 APBB1IP OSBPL11 RNF19B PTRHD1 MLKL MX1 ABCA1 PLTP CNIH1 ATP5MC2 PPIC SERINC5 CD69 HP1BP3 MIA3 HNRNPA1 BACC1 DEK SKA2 YME1L1 SETD2 SUMO2 TIFA PTMA BAG1 KYNU STK4 CPVL SRGN HNRNPC FBXO6 COLEC12 MSR1 MT1E SPEN MLPH DHX58 H1-3 BTG1 APOL4 CLIC1 EHD1 NUDT3 ANP32B JAK1 ARHGEF28 DMXL2 DCTN3 TLR2 NAGK CD40 TROAP SLC43A2 NFKBIZ MYO1G UBC S100A10 FABP5 NCOR1 ADGRE2 MEGF9 YWHAH LYZ TCF4 PSTPIP2 ACO1 KLHL5 TBC1D2B TPT1 CD164 PRSS21 NADK TLK2 LEPROTL1 TSC22D3 IL7R LACTB PLXDC2 FXYD5 NAA50 CD163 PSD3 KLF6 SUPT16H EREG MS4A7 IFNAR1 EID1 HLA-DPA1 MCTP1 BAZ2B DUSP1 HOXB6 OPTN AHR ISG15 FTH1 EVI2B ZNFX1 MPLKIP GLDN MYL12A RSPO3 SNX10 MMP14 TKT CD274 SH3GLB1 MDM2 CCNI CREBL2 TMT1A PELI1 NHLRC3 UBE2L6 MTDH MT2A CUL3 RELB TRIM38 GBP3 SP110 ATP5MC3 NAPA SAMHD1 ATF4 PIM3 RRBP1 SPTAN1 CIITA HSD17B11 EPSTI1 MYL6 ACP2 IFRD1 CTNNB1 FCGR1A NAMPT FOS FAM204A H2AZ2 PSME2 FPR2 MAFB OAS2 DDX60L NOL7 SIDT2 TMEM176B EIF2S3 SOCS1 TMBIM6 AKAP7 ITIH5 PTTG1 TRIP12 DDX60 CYB5R4 SP140 CLINT1 SPATS2L TOR1B RPS27L SMARCA5 SKIL PPP1R12A TMEM50A SCAF11 CARD16 CSNK1A1 KHDRBS1 EP300 SPATA13 GM2A STARD4 RASSF4 SP140L NSA2 KMT2E NFKB1 BTG2 GIMAP4 GPX3 SEC11A PLP2 LILRB2 SGK1 FAM3B DUSP6 UBE2R2 BRD7 RHOB
Column: LSA-2022-01458_TableS3.xls-Table_S3_DEGs_of_AM_supercluste-gene

Genes (2109): TMBIM6 BATF3 TMEM176B GPNMB SPPL2A RASSF4 FAIM CAMK2D COLGALT1 TSPAN3 ETV6 CD180 PCBD1 DDIT3 SPHK1 XIAP LYN TAF1D SLC30A1 RPL7 ZFP36L2 CCR5 SOD1 CREB3L2 DHCR24 SEPHS2 PDIA6 SLC7A5 SH3KBP1 GPATCH11 NR1H3 PLGRKT LCP2 STK24 DDX3X FMN1 ADIPOR1 RPS6 CARD8 ITGB8 IFNGR1 PPIC C8B TNFAIP3 CAND1 SATB1 CCR2 RPL37A GIMAP7 LGALS12 TMEM38B FXYD5 JUNB IMPDH2 IL18 OSBPL8 HIPK3 TREM2 B4GALT5 EFL1 PHC2 SEPTIN11 LPAR6 C1QB CSF1 MYO1F CXCR4 TLCD2 RPL21 ATP6V0A1 EZR B3GNT2 CTNNB1 ANXA4 TSPO ELOVL5 VEGFA MT-ATP8 ARRDC4 AQP9 CCND3 CASP4 MICAL2 DST LRP1 HSD3B7 ATP2B4 SSR3 OAS1 PDK4 PPP1CB ABI1 LRP12 VPS13C PALLD HNRNPD UBE2D1 ARHGAP31 PMEPA1 LIMS1 VWA5A IL3RA FEM1B BTBD1 CDK4 BACH1 TRPV2 CDC42SE1 HINT1 ATP6V0C MERTK LY96 SDC2 UBC SHANK3 POR MOSPD1 PRKACB CFD A1BG CAB39 VMO1 SLC9A7 SCAF11 SEC14L1 DHRS3 RPS3 JAZF1 CARD16 FADS1 FBP1 ENTPD1 EIF3E PRPF40A SLC15A3 IDI1 EIF3H NUMB EIF4G2 FNIP1 GAB3 TOB1 IL13RA1 OAT PLXNC1 GAPDH CD55 PLTP RASA1 PITPNA IAH1 CREB5 ITM2B TFEB TNFRSF12A HIVEP3 HLA-DMB AKAP11 IER3 RNF19B PRDM11 ATP6V1C1 LY6E FNBP1 ATP6V1A PCBP1 GBP2 FGL2 HAGHL SGK3 CALU LGALS2 RSAD2 CLIC4 SETDB2 IGSF21 GCA NAGA ACP2 SETD7 SPRY1 SGTB BCAT1 SFT2D2 DERL2 APOC2 MAP3K2 RPS8 RELT WWP1 UBL3 ARAP2 MFSD11 ARL4C MARCO DTNBP1 PTTG1IP FPR1 FAH CST6 CD44 BLOC1S2 CRIM1 PRXL2A CD59 HSP90AA1 TCEAL3 MAX KIAA0040 PLPP3 SIGLEC7 ATL3 IDH2 PLEKHA7 HNRNPK PECAM1 ELK3 TUBA1A LILRB1 CXCL10 APLP2 FARP1 CEBPB RBMS2 TCIRG1 RPS14 TXNRD1 PER3 BCL2L1 SNX8 RPL15 GPAT3 CDC34 OTOA GIMAP6 SLC4A7 GAS7 PCYOX1 ACOT9 DUSP2 BAZ2B AKAP5 PROCR ARGLU1 PFKFB3 NBN CAMK1D N4BP2 C1QA NUS1 RGCC ADCK2 PDGFD ZFP36L1 MACC1 NSRP1 SRGN SGSH SYF2 ARHGAP5 FAM20A TNFSF10 ATOX1 PSMA5 SLC27A1 SELENOP RAB32 FOS SERPINB8 RPL36A AIF1 FGD4 P2RY1 GIMAP8 ARL6IP5 TBC1D10C SYNE1 EMP1 SPIN1 MORC3 ACE XBP1 BST2 TRIM22 TBC1D14 POLR1D SCLT1 ELOC PRKAR1A DPYSL2 MOB3B CLIC2 ANTXR2 IFNAR1 RPS24 MLPH STX7 RSL1D1 HCST PNRC1 PICALM FOXP1 IGFBP2 CBX5 LDHB KMT2E CD63 CYFIP1 SGMS1 STT3A PELI1 TMEM51 MSANTD3 SLC66A3 ARHGEF12 STAB1 IL1RAP TBL1XR1 RPSA SEC61G SLC67A1 GK PPA1 RNF13 THBD LBR FNIP2 HERC5 EMP3 CREBRF CDCP1 EVI2A PURA COXFA4L3 ISOC2 SLC38A6 RFTN1 DNASE1L1 HP SRSF7 TBC1D2 ZBTB4 EEF2 PLEKHB2 ST14 HLA-A NR4A3 DECR1 XRN1 SH3BGRL3 CKLF IL1R1 GNG12 AZI2 HAVCR2 EIF2AK4 ACBD3 RAP2B LACTB ITGA4 NASP AKR1B10 CBX6 DEK SPECC1 BCL2L12 EVA1B SESN1 MACF1 CIITA UBXN1 IL10RA MGST1 MT-ND2 SPN FFAR4 RNASE12 PDE4B SFPQ RPL38 P2RX7 GSDME ZMIZ1 AREG RNASE11 HEBP2 WARS1 PLA2G7 MIDN ADAMDEC1 PDGFB UBASH3B CHML OSM FCHO2 ATP1B1 NUCB1 GPRIN3 STK17B IFI16 RPS11 YBX3 PGLS LIMA1 MAF MEGF9 GOLIM4 ARHGAP6 UBE2J1 SUSD6 DUSP6 JAK2 MMP9 DBP CAMSAP2 ARHGEF28 PIK3C2A ORAI1 CTSH MEF2D MGST3 HSP90B1 CCL13 FCGR2A RPL14 EIF2AK2 ARHGAP22 AMDHD2 APH1A H1-10 CCL22 NAP1L1 CHCHD6 FABP3 TMEM176A PAPSS1 SEC11A SLC11A1 PITHD1 AGPAT4 SLC37A2 RIT1 ADAM9 GLS DOCK4 MLXIP TAGLN2 ITGAX SLC38A2 CTSC WASHC4 TDP2 N4BP1 CSF2RA TANK PLEK2 RPS17 RAD51AP1 EIF1 ZBTB41 PHTF2 RAB10 RNF115 LAPTM5 SHOC2 SERPINB9 INSIG1 DSC2 GCHFR NMB RPL4 HOOK3 PLXDC2 NRP2 TRPS1 OSBPL3 CDS2 IFI27L2 BTF3 RPS4Y1 AQP3 HPGD RUNX1 PSMA7 GTF2H3 HMOX1 FGFR1OP2 FKBP4 UBE2Q2 HMGN1 NFKBIA ABCA12 AFF1 ANKRD11 KYNU SRSF3 CTSK ATP1A1 CCDC167 ADSS2 HPGDS S100P SOD2 EAF1 BCL2L11 DCPH1 RALA FAM133B STX6 RPL17 LPCAT2 SMIM3 CXXC5 SDS MFHAS1 HLA-DQA1 TMA7 CORO2A IRF2BP2 PSTPIP2 ASPH MYL6 CPNE2 ATP1B3 TES LILRB4 HSD17B11 HSPA8 ATP8B4 DDX17 NFKB1 UBA52 ATM INHBA CEBPG SERPINF1 GADD45B DDX5 ARL5A AFDN TNFRSF1A TLR8 PRNP ARL14EP PLPP5 DYNLT1 EDF1 DOK2 HDDC2 NSMAF HSPA5 CYP27A1 PLAAT4 AP1S2 ARF6 MT-ND4 EEF1A1 CREBL2 RCSD1 LYSMD2 TTYH3 RPLP0 MBOAT7 LDLRAD3 PDE8A DDAH2 TFRC VAMP5 KPNB1 CYSLTR1 SLC36A1 BMP2K LYPLAL1 HLA-F PTPRE RPL41 MTSS1 VAC14 SDF2L1 LRRC8C SELENOM TMSB10 PPARG PPP3CA RPS12 TWF1 LSP1 KDELR2 RPS13 INF2 SNAP23 SGMS2 SPOCD1 IL6ST CHPT1 TASL NIN PARVB OSBPL11 ZFHX3 EEF1B2 SLC6A6 YWHAZ SLC5A3 LAMP1 NFKBIZ ACSL4 NRP1 MCFD2 RB1 CRELD2 FTL BASP1 BOD1L1 SERPINA1 UTRN MAPK6 ADI1 MKNK1 PROS1 ACP5 SQLE ID2 RARA IQGAP2 GNA12 SQSTM1 CHMP4B TACC1 AGPS PALD1 RAP2A AHR ANKRD10 RAB20 GAL3ST4 FAM20C TET2 SLFN5 NAGLU TUBB1 CALM1 DHRS9 ADAM8 HLA-DPB1 SDCCAG8 RPL27 MXD1 CHMP1B CTTNBP2NL SCCPDH MPEG1 RPN1 CDC42BPB APOBEC3G ME1 MTHFD2 RCN1 NOAZFP FABP5 PSMB4 EPSTI1 NAMPT CARD19 CRIP1 SLC8A1 NECTIN2 EIF4B METTL1 BACC1 TRIM56 LAT2 NOPCHAP1 RPS10 EEPD1 ATF3 RASGRP2 CCL3 ITGAE AMPD3 CCL24 DCXR ATP6AP2 SLC20A1 ITGA2B PLXNB2 PALM2AKAP2 FYB1 DNAJC15 SDC3 STING1 CCDC85B ZNF385A JAKMIP2 ST3GAL6 HLA-DRB1 USP53 DOP1B S1PR4 APIP RASGRP3 SPARC SENP6 SSR4 SNX9 TCEAL4 GADD45G CTSL GIMAP5 TRPM2 LGALS3 CD300A RGS2 KRT10 FAM91A1 HERPUD1 RPS3A MYCBP2 SERINC1 APAF1 VOPP1 G0S2 RSL24D1 CCRL2 PDXK NLN CYBRD1 RNF145 TNFRSF14 LMNA GPA33 UACA MACROH2A1 RESF1 SLC25A37 SDC4 ELL2 JARID2 CCDC186 NR4A2 ADAM10 DMXL2 PLAUR PSMD14 H4C3 MITD1 WARS2 ETV3 TLR1 BIRC3 CUL1 PAG1 UBB MGLL FAM162A TRMT1 ADGRE2 RPS5 JAK1 ABI2 UPP1 HLA-E ZMAT3 LYST EPHB2 GSN NACA ARHGAP26 NRIP1 MLEC RPL10A TLR7 KLF10 DDIT4 ITPR2 SMIM29 GLMP ANKRD44 RHOB CORO1A RPS18 SMG1 FLVCR2 MED13L CD300E SOCS2 FRMD4B SMPDL3A PRSS36 PAQR5 NCOA4 BOLA3 DNMT1 SERPING1 HPSE ANXA2 SLC35F6 SLC39A10 TNFAIP8 MCUB PRMT2 LYAR SDCBP NOTCH2 CPVL GAS6 SAR1A SSR2 IVNS1ABP RPL13A ABCA1 MATK PTPN21 P2RX4 CR1 ST6GAL1 GZF1 MANF ATXN1 PTGER2 ACOT7 EEF1D GNPTAB CYTH4 EFHD2 MPP1 CD209 USP16 NCOR2 S100A13 CLEC4E DNAJB11 RPL29 VSIG4 FABP4 UQCC5 ZNF33A FCGR2B CD48 SOCS1 PNKD RPL5 TMEM123 NOP53 ADTRP GPR155 SMPD1 MX1 ZEB2 CXCL9 HEXB CFLAR MAMDC2 RIGI CSF2RB TNPO1 NFKBID PLK3 KHDRBS1 NPC2 MRAS HOGA1 APOE CCDC43 NMI PCOLCE2 IFITM10 SEMA4D DENND1B RIPOR2 HCLS1 TENT2 MS4A7 ARF4 RAPH1 POU2F2 EXOC5 CAMK1 CTSB SPINT1 SMIM41 B3GNT7 THBS1 LY75 ANKRD12 SLC11A2 EP300 CCL23 PBX3 PDGFC PPP2CB TTC39B GPATCH2L OSCAR POLR2L IARS1 SLC16A6 RHOBTB3 SLC40A1 FXYD6 ANXA11 ARID5B FPR2 NUCB2 ALOX5 ACSL1 NFIA BHLHE41 TCEA1 OLR1 NR4A1 UVRAG VASP HNRNPA2B1 CYB5R3 CD93 GALM FMNL1 C1QC GNA13 RPS23 IL7R SEMA3C ASCL2 CPM IRF2 SAT2 LYSET IQGAP1 NDUFB9 MIF H2AC20 IL1RN LPGAT1 STAG2 RILPL2 SH3BP5 IFITM3 CD109 LMNB1 FERRY3 SEC61B HSD17B4 IFI27 CIRSR KLF3 TNS3 FYN RPL18 NINJ1 SERP1 HNRNPF NDUFAF8 EIF4A2 IRAK1 SORL1 SEC11C ARL8B CXCL5 CCR6 TMEM33 PSME2 VMP1 HLA-DPA1 OLFML2B DDX21 TMEM65 DDX60L SCGB1A1 AGFG1 RPS15 ATP2B1 NUCKS1 RBP4 RNF41 EIF3L PARP12 COMMD6 MYOF JAML PLEKHA2 TGFBR2 NRIP3 PLXND1 DNAJB9 CD84 STAC3 SLC25A6 ACTN1 PLP2 IL6R PRCP SMURF2 ATF4 S100A8 HLA-DRB5 SEC13 CD163 CLTC NFAT5 IRF8 TLR2 RPS9 SVIL ARRDC3 ETV5 ARFGAP3 SERINC5 SLC68A1 TREM1 LFNG ATP6V1D MTX1 NAGK MAFB LILRA2 ME2 CHIT1 TOR3A ANXA6 STAT1 DCTN4 PPP1R14B IDH1 S100A9 ANKH STK4 MLLT6 TALDO1 MFSD12 RMDN3 TRAPPC2L SGPL1 SLAMF8 CNEP1R1 EEIG2 HTRA4 RPS21 DNPH1 PHLDA3 CH25H HLA-DQA2 GPR84 DDI2 FHL1 NDUFA13 EEF1G LILRB3 RNF141 PHLDA2 JOSD1 YWHAH FGR PREX1 PXDC1 BHLHE40 MAN1A1 ETHE1 SNX13 ATP13A3 ACKR3 SNX29 DNAAF9 ABHD5 NFKBIE KLF2 CDK6 MFSD1 WIPF1 CYBB ITGAV GPX3 TPP1 RGS1 DAAM1 MTDH FAM107B SLFN11 NOL7 ARFIP2 CLEC2B AGRP RGL1 TMEM236 ATF5 LPAR5 PSAP RPL8 ARPIN GCNT1 C1orf54 PRDX4 PRELID1 GABARAPL2 ISG15 TMEM43 STK38L EPHX1 BCL11A TGIF1 TPD52 IGFLR1 USP15 KRAS GLA TNFSF13B TCF7L2 SEC61A1 SERPINA11 FHL3 LGMN PACSIN2 NRAS SELENON CHI3L1 TCF12 OSTC ARL4A ASAH1 TPM4 EPB41L3 SMCO4 HOMER3 DELE1 TAGAP ATP6V0D1 SMARCA2 TXN RBM25 CAPG ITGA5 MT2A PIK3CG QKI LYZ IL18BP IL17RA PPIB RRM2B ATG3 AXL RPL12 TIMP2 IL1B RELB EIF3A SUDS3 TNIK GNB4 EIF4A1 RAB13 GBP4 CSNK1A1 TLE5 OST4 UBE2Z RPL3 GK2 TPM1 RPS26 EIF3M SEPTIN9 PDE4DIP CD36 DOCK5 PPT1 CCL18 VGLL4 IDS G3BP1 CHD4 RELL1 ANP32B TPM3 GNG10 EIF2S3 MS4A4A FILIP1L SWAP70 PLXNA1 ABCG2 STAT5A CCL25 ZNF791 DPYD PTGS1 SIGLEC11 CYRIA TMEM140 CSTB PLA2G15 PLSCR1 PABPC4 RAB27A IFI44 CMTM3 SLC29A3 EIF4EBP1 MT-ND4L ABCC5 P4HB PRRC2C DEFB1 CD83 HAMP LIMD2 FGD6 GBP1 IL2RG PTPN2 PRKCB RNF144B LGALS3BP LIPA NFE2L2 IFITM2 CDC37 CSF3R PDIA4 PRDX1 TSPAN4 ERBIN PLBD2 TRIM47 NAPA TAP1 PTPRJ SLC44A1 CLEC10A RYBP SMAD7 USF2 HNRNPA3 SLC2A3 SNX6 NCKAP1L MBP JUND SLC1A4 FOSB CAMKK2 B3GNT5 KLHL6 PTBP3 LYPLA1 GPX4 TUG1 UBALD2 SGK1 PSMB10 UGCG ARHGAP45 DIAPH1 TMT1A SINHCAF HECA CAPZB CDKN1A SPRED1 KIF1B HNRNPU CPED1 RAPGEF2 CNBP FLNA CD86 PTPRC TSC22D3 TBXAS1 PFKP PID1 TDRD3 RPL26 PKIB PDLIM1 MAP2K3 KIAA0930 FGD5 RARRES1 BST1 SLC41A2 GIMAP4 STAT2 VCAN NPC1 CHID1 GBA1 PLEKHO2 RETN IGSF6 AKAP9 NUDT3 VASH1 ARID5A FPR3 RIPK2 NDUFS6 PMM2 MYO6 RAC2 NAAA ACO1 BAZ1A USP9Y TANC2 DNAJC5B C2 MINK1 DOCK10 RGS10 KLHL5 EMB HDAC2 HM13 NUP214 HEXA YARS1 MSMO1 ITSN1 ZC3HAV1 RPL39 CXCL3 AP2A2 WDR26 R3HDM4 GNPDA1 SETD2 ACOT13 METTL9 APOC1 FTH1 CRTAP RAB31 RPL22 CLEC12A TAPBP HIF1A HYOU1 EMC3 RNASE6 BZW2 MRC1 GLDN RASSF3 SERPINB1 TMEM106A RPL35A SLAMF7 FNDC3B CD9 KCTD12 PMP22 TNFRSF21 RPS25 UBE2W USP12 A2M SCO2 CHD2 KCNN4 MAT2A METRNL SCN9A HLA-B RPS2 ADAM19 HLA-DRA KAT6A RPL31 CAPN2 AMIGO2 NR1D2 DLX2 GRN SEPTIN7 VIM MNDA ADCY3 CD99 CCDC112 ZMYM2 GLUD1 CTSA COTL1 PLAAT3 RPS28 NIBAN2 MX2 NUP62 NFIC GLRX RPL24 FEZ2 PDIA3 NTAN1 SAT1 MT-CYB TGFBR1 TLR4 PLAC8 DHRS7 RAB1A EPB41L2 MOB1A SEPTIN10 TRAM1 PPBP PSME1 FOLR3 CPD SNTB1 RASGEF1B MT-ATP6 SEMA4A RPL22L1 IFNGR2 CD2AP HGSNAT DNAJC7 RRAGD CIRBP RPL18A TUBA1C ACAA2 SCARB2 MPC2 PCED1B CYP2S1 TRA2A DSTN MAP4K4 SLC15A4 HLA-DMA ACTR3 NKIRAS2 ITGAM RPS6KA2 SLC39A11 ABL2 RCBTB2 RGS18 KRTCAP2 CLN8 CFAP97 MDM4 LTC4S ARL6IP1 GPR65 LGALS1 RPL30 LMO2 RPS6KA3 ACSL3 PPIF REL CD53 SNX24 LITAF TMEM87B TLR5 IFIH1 OTULINL ITGB5 KLF6 IL4I1 RPL23 GM2A CYP51A1 UBE2L6 RDX ST3GAL5 DENND11 STRN3 CALR ANKRD28 TMEM70 CD276 CBR1 OAS3 HNRNPA1 GPR137B CYTH1 GSTO1 RUNX3 CAPNS1 MMP14 IRAG2 CALM3 PHLDA1 MMP19 DEF6 RPL7A RPL34 GNG11 SURF4 ATP10A GSAP BCAP31 RASSF5 SIPA1L1 FUCA1 CYSTM1 SCARB1 RSRP1 MARCKSL1 NR3C1 RBM47 MT-CO1 TBC1D12 HBEGF NADK VAV3 ENPP2 LYL1 RBM3 SMCHD1 RNASE1 AKR1B1 MME PLEKHM2 SMAP2 PLEKHF2 PTAFR ARHGAP21 MCEMP1 CCDC170 PHACTR2 TM6SF1 MREG LRRC59 SMS ANPEP EIF2S2 SNX2 MBNL2 MADD C3AR1 PKD2L1 DAZAP2 CD40 PCBP2 RPS15A IER2 SC5D BCL2 SLC43A3 GLIPR2 C1orf162 RHOQ MAP3K5 CCL4L2 BCL2A1 RPL23A TMED2 SLC7A1 RPS4X USP3 MS4A6A ADA2 FKBP5 PTPN1 SNN ATP6V0D2 CPQ PEA15 CNRIP1 WSB2 FMNL3 OTUD1 TNS1 RUFY3 FAM13A ATP6V1G1 SLC35B1 BLNK ATRX ETS2 FOLR2 NME1 RPL19 FOSL2 ZBTB20 HNRNPLL F13A1 RHBDF2 CLDN7 TM4SF19 YIPF4 IFIT1 IRF1 FLOT1 RPN2 HSP90AB1 NME4 NLRP3 CELF2 RPS27 ALCAM SLC1A3 SERTAD2 MT-CO2 SCD SDSL OAZ2 RPL10 RGS12 GDI2 TNFSF14 CLEC5A TUBB3 GNGT2 EPS8 BLOC1S6 AGO2 MGAT4A CSF1R SIGLEC10 STX3 SPP1 HSPA13 DAPK1 EREG GABARAP AOAH AIFM2 TMEM37 AP1B1 NDFIP1 KLHDC8B ATP2A2 TLE3 BTG2 RPL6 IL10 ZNRF2 RACK1 AKIRIN2 AHNAK CXCL16 GLUL TYMP TNFRSF1B ALOX5AP ANXA1 CEBPD LGALS14 SNX20 MEF2A WDFY1 AIDA FAM89A CES1 IFI44L FAU PNISR FUBP1 TCN2 LHFPL2 DPP9 PLIN2 SEC23A TGM2 RANBP2 LILRA5 PRKAG2 TSTD1 HNRNPH1 IFI6 CD68 SLCO2B1 NCOA3 ADAP2 CCND2 PTGES3 XAF1 MEF2C PLEKHO1 GCH1 MAP3K20 SAMD4A FCN1 EPAS1 PABPC1 STXBP2 XPOT NDRG1 DUSP10 CLDN1 NEU1 EIF3J EPS15 NISCH RPL35 DNAJC25 CTSD ITSN2 CRYL1 SERINC2 PLEK EPB41L1 MOB1B ABCG1 CD47 SAMSN1 UNC93B1 EDEM1 RAPGEF1 PTMS GOLGA4 OPTN SESN3 PYCARD CCDC88A H2AZ2 APOBR CLEC4A HOXB6 ARHGEF40 HLA-DQB2 CSGALNACT2 TMEM109 ZFYVE16 TRIB1 H1-4 DNAJC5 SPAG9 GAPT SKIL ITGA6 TBC1D2B CTSZ ZNF22 SPINT2 MXD4 ICAM1 RBPJ LAP3 SUSD1 RPL32 KDM6B CYB5R1 PARP14 CYB561A3 TARS1 RGS22 PTMA ITPR1 S1PR2 ENPP4 PIM1 CD4 UCP2 EIF3D LGALS13 DUSP3 LPP WIPI1 ID3 RHOC TNFAIP2 RPL9 HVCN1 SEC24D AKR1A1 S100B PNRC2 TCEAL9 CA2 CREM RALGDS NFE2L3 NPEPPS PRUNE2 MCRIP2 NCF1 HNRNPM TMED10 LACC1 DBI GAS2L3 RNF213 GATM FOXN3 SUZ12 GLS2 SRPRB ALAS1 FN1 TNIP1 CALHM6 SECTM1 RHBDD2 SP100 MAPRE2 RNF130 TUT4 ACKR4 TUBB C6orf62 ATG7 ITPRIPL2 GNAS NABP1 LAIR1 HELZ APOL6 HSD17B14 HLA-DQB1 DRAM1 SLC26A11 PCNX1 CCL26 M6PR RPL37 TSPAN15 ORAI2 ZNF331 S100A4 DENND4C ADISSP PLBD1 KDM7A TOMM5 ATP6V1B2 SYT11 ZNF207 GYPC ZNF267 SEC22B GPR34 PAPSS2 NSFL1C SLC16A10 AKR1C3 BTBD7 EML4 CMTM6 CHD1 FCGR3A RPLP1 HCAR2 CCNL1 PON2 NCLN LILRB2 TFEC PPP1R18 S100A10 CCL27 DENND3 CYB5A IER5L IFNAR2 SOAT1 ABI3 GPX7 DCSTAMP LUC7L3 FCHSD2 SAMD9 CLEC7A SLC39A8 NCF2 TCF4 RAB42 RGS14 TMOD2 LPCAT3 SLC29A1 NCEH1 GNAQ HMGA1 CBX3 LILRB5 BLVRB VAT1 ZMYND11 TOMM40 ILK APH1B SRGAP1 KAT8 RGS21 RGS13 CCR1 HRH2 PTPRO PLAU TPD52L2 TMSB4X ZBTB38 MYDGF C9orf72 DAZAP1 ARHGAP18 ARHGAP25 STARD4 CIAO2A ADCY7 TLR3 CBLB ROGDI SLC24A4 RPS16 GNS NPTN SCPEP1 PTPN11 ISCU MSR1 LPL HLA-C SOCS3 QPCT CD274 ARHGAP24 PNPLA6 NUB1 NAIP MTCH2 CUX1 SGPP1 MSN SAP30 CTNND1 HS3ST1 INPP5D KCNMA1 NFATC2 FMNL2 CTSS POLK CNDP2 FRMD4A AKAP13 IL10RB ZFP36 PSMA3 PARP1 CYP1B1 ANKRD29 MAP3K21 KCTD7 PSD3 SLC46A1 TIMM17A TPST2 SRSF2 COLEC12 EIF3F CD74 PRDM1 ITGB2 SLC8B1 YIF1B CANX SNRPN EVL XPC PDP1 CXCL2 SLC43A2 DUSP1 MYO5A KIFC3 TAF7 FUS POLR2J3 MT-ND5 MCL1 VAMP2 ATP6V0B NIBAN1 NOP10 ADGRE5 ASGR1 SLC7A8 MAGT1 IL15 PHACTR1 EVI2B TRAF3 LRRK2 RGS11 ANKRD22 CDC42EP3 TIMP1 MALT1 FBL RNASEH2B HLA-DOA CISD2 TP53BP2 IGF2R TMEM138 TUBB4B ANXA5 DAD1 ALDH2 NUPR1 FNDC3A RPL13 PLD3 RPS27A P2RY13 UBE2K TKT CREG1 ALDH1A1 PLEC CYTIP TMEM208 MARCKS RPL27A CD14 ACVRL1 BCL3 CMKLR1 CKS1B GPR183 BTG1 RBMS1 VCL RPLP2 BID ATP6V1H ABHD12 MYB RPL36 GPD1 WTAP SUCNR1 RPL28 IFRD1 CD82 GARS1 LRPAP1 MT-ND1 SIGLEC1 RBM4 TGFBI MBNL1 RPS7 CEP170 ST8SIA4 GASK1B PXK PRDM12 USP9X SPCS2 CCL21 DAB2 GOLT1B HPS3 MAF1 IKBIP CDC42SE2 TPT1 SET RPL11 ENO1 VSIR CD302 CCL2 IFI30 STAC H3-3B GBP5 NAA80 MGAT1 EPRS1 ABCD1 PAK1 RASSF2 SOCS6 CKAP4 CCSAP CD52 ATP6V1F CHST11 SNCA CYRIB CD69 LTA4H DSE HMGN2 RNF7 PDLIM7 LXN OGFRL1 RTN1 ADSS1 ADAM17 HSPA6 NPM1 SSPN FDX1 PSMB9 TOMM20 MYADM PIM3 CCDC50 SUB1 MCTP1 NPL SHMT2 RPS29 CCNI TXNDC5
Column: LSA-2022-01458_TableS5.xls-Table_S5_DEGs_of_monocyte_and_I-Unnamed_0

Paper: PMC9275597 (part 1 of 2)
